Paper: PMC8763649
Source: Rummagene, which extracts columns of genes from supplementary tables. Genes are given as human symbols even where the study used another organism, and not in the table's order.

Column: MOL2-16-422-s004.xlsx-Table_S2-Table_S2_List_of_primers_used_in_this_study
Caption: siRNAs were purchased from Integrated DNA Technologies. The siRNA sequences are listed in Table **S1**  Table S1. List of siRNAs used in this study and their sequences. Table S2. List of primers used in this study. Table S3. Stratification of TCGA BRCA samples into WBP2p_high and WBP2p_low groups by their median WBP2 protein z‐scores. Table S4. List of differentially enriched genes (DEGs) associated with WBP2 protein expression in TCGA BRCA  Click here for additional data file
Genes (6): MMP9 FBXW11 BTRC IL6 WBP2 CXCL8

Column: MOL2-16-422-s004.xlsx-Table_S4-Table_S4_List_of_DEGs_associated_with_WBP2_protein_expression_in_TCGA_BRCA
Genes (624): GLYAT DYDC2 CPA4 GSDMD IL17RB H3-5 NABP1 USP11 ADORA3 FBXL17 RPL37 GDA CYB5D1 BEND3 ZNF26 RPS15A CNTNAP5 SPNS2 LRRC56 PARP10 MPHOSPH6 CPSF3 CES5A AMMECR1 SMARCE1 METTL18 PRPSAP1 AMBP HNF4G HILPDA GDF1 NUPR2 LRRC74B CAMK1 H3-3B PLA2G4C NR1I3 SH3TC2 CRY2 MOAP1 UNC93A MPP4 SLC1A6 C1QTNF8 TOGARAM1 GIPR LHX1 SLC41A1 GGT1 SLC16A14 PRKAR1A SERPINI1 TMEM144 ZNF708 ZNF132 RTKN2 IVL CLEC18A FAM169A GASK1B GEN1 SPINK8 MACROD2 OLFM3 HERC4 DLX1 PDE9A TRAF4 NRXN1 CST3 GRIK2 COG1 IFIT1 SLC6A6 ZBED4 ADGB PCDHB1 ZNF518A TMEM134 BTBD8 PNMT HOXD3 CHRM4 NKRF PRKD3 P2RX2 MAPK13 RTN4RL1 MYO1H ACOX1 RFPL3 TCEAL3 PKIA RTL8A HPCA PTPRS ABHD2 RPS18 SERTAD1 STX6 FZD3 CNGA2 SECTM1 ZPBP2 PPP1R1B KRABD3 B9D2 CYP2A7 OSCP1 PRDM12 GFI1B JUN ADGRB1 ACADSB NBPF3 SOX5 PYGB EML6 SF3B6 TRPV3 SERPINA10 RPL32 SLC39A8 RPS10 SRP68 CYB5D2 EPX ZNRF1 KCTD15 RPL36 RNF19B MAP4K4 GID8 IRF2BPL TMEM31 ANG ZDHHC13 SYBU ZACN IMPG1 MIEN1 SERPINA12 TSEN54 DYNLT4 BCL7A RBP3 PPIH VSTM1 AXIN2 ACACA PGAP3 TRABD2A SCARB2 GRB10 WBP2 SLC38A10 PSAT1 UGT2B28 GPR150 E2F3 NCDN MRPL11 CHFR PCSK6 RARRES1 PLXNB3 SCN1B ZNF682 EBPL TMEM59 TRIB1 SINHCAF CXCL17 DDIT4 FBXO16 FGFR4 RTL8B MTHFD2 RPS2 RPS24 RRP7A MAGI2 KCNJ1 GSDMB TTR TMSB10 IVNS1ABP PODXL2 ZNF585B PARD6B CHD7 ZP1 LYRM1 SNX2 PER3 KCNG1 SPTBN4 ZBTB18 DNMT3B NUP93 AWAT2 DDB2 TTLL1 CMTM4 PSKH1 DIPK1B ARID5B EXTL3 CALML6 KIAA1586 CBX2 CAPN14 ELAVL4 ZNF525 MRPS7 CACNG6 SCUBE3 KIF13A HOXD4 WNT16 LTF MSI2 TRIM47 PPM1H SLC5A5 SV2C CPLANE1 WNT7A DNAAF6 LAD1 ZNF614 USP22 LLGL2 CST2 ZIC5 BTG2 RPL27 IRS2 SERF1A SYTL4 SBSN MS4A8 TLE3 STRADB DNMT3A TMEM237 A2ML1 PANK4 ZNF214 SLC7A5 OGDHL RAD21L1 KMO ZNF474 DESI1 GPR135 IRS1 HOOK3 SLC1A5 GGTLC2 ZNF140 EIF3E POLR2L USP6NL UCK2 HMGCL TMPRSS11E ONECUT1 PAX7 CFI ZNF503 APBA2 CDC50B ZNF10 SNX24 PARM1 ZNF93 FMO5 WDR87 PABPC1 CFAP126 PLCH1 PROB1 ARMC7 BRINP3 BZW2 TDG MORN1 ZNF738 PDK2 ARHGAP18 MAGEA4 UBE2D1 UBE2L6 OR1J2 DIPK1A MSL3 RPS7 TLR3 SQSTM1 DDX60 KCNK15 NOL10 PIN1 CDK5R1 SGK3 RPL19 TBCD MSH4 ADAD2 MPPED1 ABCC10 NRN1L HSD17B4 CEL TACR3 GGTLC1 OSCAR ASNS LILRA2 EIF3D GPR162 TMEM139 PEX10 HRAS RPL7A KRT7 ZNF615 MKRN3 KCNJ9 RTL1 NUTF2 STOX1 PMCH SLC27A3 FADS6 PPBP ZNF90 RALGAPA1 RNASE4 FAM76B FDXR CGN CASKIN2 ENPP7 ALG1 TBC1D7 RTBDN IRF7 NFYA ZNFX1 EPHA1 PROCR ZNF862 ZCCHC12 ISG15 HMGN1 IFIT5 FOXK1 PPIAL4D SPMAP2 PKNOX2 VAX2 RPL6 GLB1L2 ORC6 ETNPPL GRAMD4 FAIM2 SLC25A22 KDM2A TET3 FBXL13 PRSS27 ARL6 CCNB3 CLDN7 IFI27L1 ETS2 FAM178B GALNT3 OCLN ERBB2 KLF8 ECE1 SLC38A12 LRP10 RSPH9 CCNJ TRIM41 PABPC3 GRIA1 SLC4A5 RASSF10 MEMO1 ALDH3A2 ELOVL7 KLK12 PRELID2 WSB2 MRPL38 LHB UNC13A INSIG1 WNT11 KIAA0408 ZFX HTR2C BCKDHA RPL12 RPL31 RPL23 SLC6A16 EPOP SLC45A1 UNK DUOX1 ABHD12 FCHO2 AKR7A2 TAF1L AADAT CCDC148 WDR81 TMTC4 RTN1 PPIAL4G MND1 NEUROD2 VPS37B IFI6 MYCN ITPKA JADE2 DHDH CFAP251 GHRHR ARHGAP8 TCEAL6 NT5C USB1 TMED7 TMEM125 SLC15A2 PMS2 ERICH3 ZNF649 ERP27 THTPA GRIN1 MACROH2A2 TIGD2 SLC22A4 CERS1 ZKSCAN7 ACER1 SULT1E1 RBBP8 CEP250 FSTL5 DDC NECTIN2 TBPL1 BEND6 ZNF138 PARP9 YWHAQ SHOC2 TGFBR3 EPGN CEP120 MAOA ABCC2 HENMT1 STARD3 COMMD3 SUSD2 DRC12 DYDC1 PMAIP1 BFSP1 MRPL48 SPTSSA NUP50 APOBR HSD3B2 NRBP1 TEAD2 ZNF84 SCGB3A2 FAM149B1 GLTP MOGAT2 AMTN PPFIBP2 DMRTC2 PPP1R10 PTPN1 SERPINA6 CST5 RPL7 GPC2 MYL5 CD24 CGREF1 RIPPLY1 PERP GSPT2 PPP1R14B WDR37 RAB41 AJAP1 TRIM65 RANBP17 SMIM24 CSNK1G3 HIVEP3 PCDHA10 FBXL18 KLHDC2 TAPT1 CLEC5A IFIT3 KCND3 SYTL3 FAM90A1 P2RY2 SNRPF TOMM40L ACE2 HDAC4 OR56B4 CYP2A6 CX3CR1 FETUB CDHR3 MYO10 SLC29A1 RNF157 FAAP20 WNT8B DGKD PLA2G4E DNAJC4 CSF1 DBP ESRRA RSPO2 ZNF319 HOXB9 FHAD1 FMN1 SRPK1 PAH CTNNA2 DBNDD2 CASP14 PIDD1 MCF2L2 SYT12 MBOAT1 CDK20 RBBP8NL ATP5PD FIGNL1 CATSPERG CBY1 LGALS3BP TMEM40 RPL35 BBS12 GGT6 RECQL5 CAMKMT MARCHF3 EHMT1 PADI1 CLEC18C SERPINA11 ALOX5AP PPP2R2C NOP58 PHLDB3 CYP4F8 FAM171A2 KCTD2 IFI35 GALK1 RPL22L1 FNIP1 ARPC3 NME9 EEF1G RBM20 SLC26A11 STING1 RAB17 SLC30A1 FN3K KCNT1 SERPINB3 ZNF443 CHAC1 ACP5 CDHR5 ZNF233 PNPLA2 DDAH1 GGCT MYPN TES EFNA4 RPLP0 TSPAN10 PDSS1 CAMP LRRC75B ADRA2C RNASE10 CARD19 TGM5 PRRG4 ILDR1 DDX60L
